Paper: PMC8632672
Gene lists read by software from the paper's tables and supplementary files (Rummagene). Names were converted to human gene symbols, whatever the organism studied; row order is not kept.

Column: 41375_2021_1314_MOESM6_ESM.xlsx-Sheet1-Unnamed_1; 41375_2021_1314_MOESM5_ESM.xlsx-Sheet1-Unnamed_1
Caption: with OS and PFS by using Cox proportional hazard (PH) models on all available **4**  Supplementary Table 4
Genes (142): A2M, ABAT, ADRA2B, ALDH1A1, AP2A2, APOA1, APOL6, APP, ASCL1, B2M, BAX, BCL11A, BCL2, BCL2L1, BLNK, BTK, CALR, CASP3, CASP8, CCL17, CCL22, CCNA2, CD200, CD300A, CD34, CD3D, CD4, CD44, CD68, CD69, CD8B, CD93, CHEK1, COL18A1, COL4A1, COL6A1, COX7C, CSF1, CSF1R, CTBP2, CX3CL1, CXCL11, CXCR4, CYCS, DPP4, EML2, EPHB3, ETS2, F13A1, FGFR2, FN1, FOXP3, FUZ, GATA1, GLUL, GPT2, GRB2, GUSB, HLA-A, HLA-C, HLA-DRA, HLA-DRB3, HLX, HMMR, HRH1, HSP90AA1, HSPA5, HSPG2, IFNG, IKBKG, IL10, IL15RA, IL1R1, IRF1, IRF4, IRF8, ITGA4, ITM2A, JMJD6, KPNB1, LMO2, LRP1, LYZ, MAD2L1, MALT1, MAP2K6, MAPK7, MAPK9, MIF, MINK1, MKI67, MLH1, MMP11, MMP2, MYD88, NCR1, NF1, NFATC4, PDE4D, PDGFRA, PDGFRB, PRF1, PRKACB, PRKAR2A, PRKCB, PTAFR, RAPGEF2, RASIP1, RNF144B, RPL22, RXRA, SH2D1A, SHC1, SSB, ST6GAL1, STAT1, STK17A, SWAP70, TANK, TGFBI, THBS1, TIMP1, TLR2, TNF, TNFRSF11A, TNFRSF8, TNFSF10, TP53, TRA, TRADD, TRAF2, TRIM27, TXN, UBC, UBE3A, VCAM1, VIPR1, VWF, WAS, WBP4, WDR83, WT1

Column: 41375_2021_1314_MOESM8_ESM.xlsx-Sheet1-Supplementary_Table_6
Caption: our previous findings, this signature was prognostic for PFS (p < 0.001, Supplementary Table **6**)  Supplementary Table 6
Genes (11): CCL17, EML2, EPHB3, GUSB, HSPA5, JMJD6, PDE4D, PDGFRA, PTAFR, SSB, TNFRSF8

Column: 41375_2021_1314_MOESM4_ESM.xlsx-Blatt1-Supplementary_Table_2
Caption: advanced stage cHL [5, 6]. Since in the context of BEACOPP treatment the published **2**  Supplementary Table 2
Genes (118): A2M, ABAT, ADRA2B, AP2A2, APOA1, APP, ASCL1, BAX, BCL11A, BCL2, BCL2L1, BLNK, BTK, CALR, CASP3, CASP8, CCL22, CCNA2, CD200, CD34, CD3D, CD4, CD44, CD69, CD8B, CD93, CHEK1, COL18A1, COL4A1, COX7C, CSF1, CSF1R, CTBP2, CX3CL1, CXCR4, CYCS, DPP4, EML2, EPHB3, ETS2, F13A1, FGFR2, FN1, FOXP3, FUZ, GATA1, GPT2, GRB2, GUSB, HLA-DRA, HLA-DRB3, HLX, HMMR, HRH1, HSP90AA1, HSPA5, HSPG2, IKBKG, IL10, IL1R1, IRF4, IRF8, ITGA4, ITM2A, JMJD6, KPNB1, LRP1, MAD2L1, MALT1, MAP2K6, MAPK7, MAPK9, MIF, MINK1, MKI67, MLH1, MMP11, MMP2, MYD88, NCR1, NF1, NFATC4, PDE4D, PDGFRB, PRKACB, PRKAR2A, PRKCB, PTAFR, RASIP1, RPL22, RXRA, SH2D1A, SHC1, SSB, ST6GAL1, STK17A, SWAP70, TANK, TGFBI, THBS1, TIMP1, TLR2, TNF, TNFRSF11A, TNFRSF8, TP53, TRADD, TRAF2, TRIM27, TXN, UBC, UBE3A, VCAM1, VIPR1, VWF, WAS, WBP4, WT1
